Paper: PMC13815501
Source: Rummagene, which extracts columns of genes from supplementary tables. Genes are given as human symbols even where the study used another organism, and not in the table's order.

Column: mmc1.pdf-8-Gene; mmc2.pdf-17-Gene
Genes (8): ALAS1 GAPDH HTT MAPT MSH3 SOD1 TMPRSS2 TTR
